Paper: PMC4280288
Source: Rummagene, which extracts columns of genes from supplementary tables. Genes are given as human symbols even where the study used another organism, and not in the table's order.

Column: v1.xml-Table_1-Innate_immune_molecules
Genes (10): CCL2, CCL3, CCL4, CCR5, CXCR3, IL10, IL6, TLR2, TLR4, TLR9
